Source: Rummagene, which extracts columns of genes from supplementary tables. Genes are given as human symbols even where the study used another organism, and not in the table's order.

Genes (946): ABAT, ABCC4, ABI3BP, ABL2, ABR, ACACA, ACAP2, ACBD3, ACSL4, ACTB, ACTR3, ADAM10, ADAMTS2, ADAT2, ADNP, ADNP2, ADSL, AEN, AFF4, AFG2A, AGBL5, AGK, AGO1, AGO2, AGO3, AHCY, AHNAK, AHSA1, AKAP11, AKAP13, AKIRIN1, AKT1S1, ALDOA, ALDOB, AMBRA1, AMDHD2, AMOTL2, ANKRD52, ANO5, ANTXRL, ANXA1, AP2B1, AP2M1, AP3M1, AP5M1, APH1A, APLP2, APMAP, APPBP2, ARCN1, ARF6, ARHGAP11A, ARHGAP32, ARHGEF12, ARID1A, ARID4B, ARID5B, ARL2BP, ARL4C, ARL8B, ARNT, ASAP1, ASF1A, ASH1L, ASXL1, ASXL2, ATAD2, ATF7IP, ATG13, ATL3, ATP13A3, ATP2B4, ATP5MK, ATP6V0E1, ATRNL1, ATXN1L, AURKB, B3GALT6, B4GALNT3, BACE2, BASP1, BAZ1A, BAZ1B, BCL2, BCL2L11, BCL9, BET1L, BGN, BLCAP, BLOC1S3, BMF, BMI1, BPNT2, BPTF, BRD2, BRIP1, BRWD3, BTRC, BUB3, BYSL, C1orf21, C2orf72, C3orf38, C3orf52, CAND1, CAPN2, CAPRIN1, CAPZA2, CASC3, CBL, CBLL1, CCAR1, CCDC125, CCDC28A, CCDC88C, CCDC97, CCNB1, CCNC, CCND1, CCND2, CCNI2, CCNT1, CCNT2, CCT6A, CD46, CDK1, CDK12, CDK5RAP1, CDK6, CDK8, CDT1, CDV3, CELF1, CELSR2, CELSR3, CEMIP, CEMIP2, CENPB, CEP164, CFAP20, CHAMP1, CHCHD4, CHD7, CHEK1, CKAP2, CLDN12, CLMP, CMTM6, CNIH1, CNOT1, CNOT12, COASY, COG8, COL12A1, COL3A1, COX8A, CPNE1, CPSF6, CPSF7, CPT2, CRABP2, CRKL, CRYBG3, CSDE1, CSGALNACT2, CSNK1G3, CSTF3, CTCF, CTNNA1, CUL4A, CXCL12, CYB5R3, CYFIP1, DAG1, DAPP1, DAZAP2, DBNDD1, DCBLD2, DCLRE1B, DCP1A, DCP2, DCTN4, DDHD1, DDX39A, DDX3X, DDX3Y, DDX6, DENND5A, DEPDC1B, DEPDC5, DGCR8, DHCR7, DHFR2, DHX15, DICER1, DIPK1B, DIPK2A, DLC1, DMPK, DMWD, DNAJC1, DNAJC10, DNM2, DRG1, DSG2, DSP, DST, DUSP7, DVL1, DVL2, DYNC1H1, DYNC2I2, DYNLL2, DYRK1A, DYRK2, E2F3, E2F5, E2F7, ECE2, ECH1, EDARADD, EEF1B2, EEF2, EID2, EIF2AK1, EIF3I, EIF3L, EIF4H, EIF5B, ELK1, ELOA, EMB, EMSY, ENDOD1, ENO1, EP300, EPM2A, EPRS1, ERGIC1, ERI1, ERRFI1, ESD, ESR1, EXO1, EXO5, EZH1, FADS2, FAM199X, FAM217B, FAM219B, FAM222B, FAM53C, FARP1, FASTKD5, FBN1, FBXW2, FBXW7, FCSK, FIGN, FKBP4, FLCN, FLNA, FLVCR2, FMN1, FNDC3A, FNDC3B, FOXC1, FOXD1, FOXQ1, FOXRED2, FSCN1, FSTL1, FYN, G3BP1, G3BP2, GALNT10, GALNT7, GAPVD1, GASK1A, GET4, GFM1, GFOD1, GFPT1, GFRA1, GLCCI1, GLO1, GLS, GMEB2, GNA13, GNAI1, GNAS, GNG12, GNG5, GNL3, GNPDA1, GOLGA8A, GOLGA8B, GON4L, GORASP2, GPR160, GPR63, GRB2, GRPEL1, GSK3A, GUK1, H1-0, H2AC8, H2AZ1, H2BC5, H3C1, H3C11, H3C12, H3C13, H3C14, H3C15, H3C2, H3C3, H3C4, H3C6, H3C7, HACD3, HAPSTR1, HBP1, HDAC2, HEATR5A, HECA, HELB, HIC2, HIPK1, HIPK2, HIPK3, HIVEP1, HMGA1, HMGCS1, HMGN4, HNRNPD, HNRNPUL1, HSD17B10, HSP90AA1, HSPA1A, HSPA1B, HSPA4, HSPA8, HTT, HUWE1, ICE2, ID2, IER5, IFNAR1, IFNGR2, IGF1R, IGF2BP1, IGSF3, IL6ST, IMMT, ING3, INO80D, INSIG1, INTS3, INTS6, IPO9, IQCB1, IRX5, ITGA9, ITPRIP, ITPRIPL1, JADE2, JADE3, JMJD4, JPT1, JRK, JUN, KANSL3, KBTBD6, KCNJ5, KCTD12, KDELR2, KDM5A, KDM5C, KICS2, KIF5B, KIZ, KLF10, KLF14, KLF4, KLF5, KLHL15, KLHL21, KMT2D, KMT5B, KNL1, KPNA3, KPNA6, KPNB1, KREMEN1, LACC1, LAMP1, LARP4, LDHA, LDHB, LDLR, LENG8, LIG3, LIN7C, LIN9, LINS1, LIPG, LMTK2, LONP2, LPCAT1, LPGAT1, LPP, LRP8, LSM14A, LSM5, LSM7, LTAP1, LUC7L3, LZTS3, MAGI1, MAP1B, MAP2K7, MAPK1, MAPT, MCM4, MDC1, MDFIC, MDM2, MDM4, MED13, MEIS2, MEST, MET, MGAM, MIER1, MKLN1, MKRN1, MLF1, MLH3, MLST8, MLX, MMADHC, MNT, MOB1B, MOCOS, MOCS3, MPHOSPH6, MRPL3, MRPL37, MRTFB, MSC, MSI2, MSL1, MSN, MTF1, MTHFD2, MTIF3, MTMR12, MTMR3, MX1, MXD4, MYADM, MYBL2, MYC, MYLK, MYO5A, MZF1, NAGA, NAV1, NBEAL1, NCAPD2, NCBP3, NCOA3, NDE1, NDFIP1, NDFIP2, NDRG1, NDUFB5, NDUFC2, NF1, NFATC3, NFIB, NHLRC2, NHSL3, NIBAN2, NIPA1, NIPBL, NIPSNAP1, NLGN2, NOLC1, NPDC1, NPNT, NR1H2, NR3C1, NRG1, NRP1, NUAK2, NUCKS1, NUFIP2, NUMB, NUP153, NUP155, OAZ1, OCRL, ODC1, OGA, OGT, OR51T1, OTULIN, OTX1, OXCT1, OXSR1, P4HB, PABPC3, PACSIN2, PAFAH1B1, PAICS, PAK4, PALS1, PANK3, PAPOLA, PARP1, PAXX, PBRM1, PCBP1, PCCB, PCF11, PDCL, PDE4D, PDIK1L, PDZD11, PDZD8, PEF1, PEG10, PER2, PEX2, PFN2, PHACTR2, PI4KB, PIK3R1, PIK3R3, PIKFYVE, PIM2, PIP4P1, PJA1, PKM, PLAGL2, PLCH2, PLD5, PLEKHA3, PLEKHJ1, PLIN3, PLK1, PLXNA1, PLXND1, PML, PMPCB, PNISR, POGZ, POLA2, POLR1A, POLR2A, POMGNT1, POMT2, PPIP5K1, PPM1L, PPP1R10, PPP1R15B, PPP1R3D, PPP2R1A, PPP2R3A, PPP2R5E, PPP3CB, PPP3R1, PPP6R2, PPRC1, PRDX4, PREB, PRMT5, PRPSAP2, PRR12, PRR14L, PRRC2A, PRRC2B, PRRC2C, PRXL2C, PSKH1, PSMA3, PSMC3, PTBP1, PTBP2, PTEN, PTMA, PTP4A2, PTPA, PTPN1, PTPN14, PURB, PWWP2A, QRICH1, QSER1, RAB10, RAB18, RAB1A, RAB1B, RAB31, RAB3B, RABEP2, RABL6, RAD21, RAD23B, RADX, RALGAPB, RAN, RAP1B, RAPGEF2, RAPGEF5, RAPH1, RB1CC1, RBAK, RBBP5, RBM10, RBM12, RBM14, RBM26, RBM33, RBM47, RBMS1, RBX1, RELCH, REPIN1, RFX1, RFX7, RGP1, RIC1, RICTOR, RIF1, RIOK3, RIT1, RNF10, RNF114, RNF139, RNF166, RNF167, RNF169, RNF213, RNF38, RNF4, RNPS1, RO60, ROBO1, ROCK2, RPL23, RPL28, RPL37A, RPN2, RPS10-NUDT3, RPS2, RPS7, RPUSD2, RRP1B, RSBN1, RSPRY1, RSRC2, RTL10, RTN3, RTN4, RUBCN, RUFY1, RYBP, S100A16, SAC3D1, SALL1, SAMD1, SARAF, SCAMP1, SCAMP2, SCRN1, SCYL3, SDAD1, SDC1, SDE2, SEC24B, SEC31A, SEC61A1, SECISBP2L, SEMA3B, SEMA6A, SEMA6D, SENP5, SERINC2, SERINC3, SERPINB9, SERPINE1, SERPINI1, SERTAD2, SETD7, SF1, SF3B3, SFPQ, SFT2D3, SGK1, SH3D19, SH3PXD2A, SIGMAR1, SIK3, SINHCAF, SIPA1L2, SIRAL2, SKA2, SKI, SLC16A1, SLC20A1, SLC22A23, SLC25A2, SLC25A25, SLC25A6, SLC30A7, SLC35A4, SLC38A1, SLC39A9, SLC6A8, SLC71A1, SLC7A1, SLC7A5, SLF2, SLK, SLX4IP, SMARCA2, SMARCD1, SMC1B, SMG5, SMG8, SNAPC1, SND1, SOBP, SOCS4, SOD1, SON, SORL1, SP1, SP3, SPATA2, SPDL1, SPIDR, SPTAN1, SPTBN1, SPTLC2, SPTY2D1, SQOR, SQSTM1, SRBD1, SREBF1, SRM, SRPRB, SRRM2, SRSF2, SRSF4, SSH2, SSR1, STARD4, STARD7, STC2, STEAP4, STMN1, STOML2, STT3B, STXBP1, STXBP3, STYX, SUCLA2, SUCO, SUFU, SUPT16H, SUZ12, SYCP2, SYNE2, SYPL1, SYTL2, TAF6, TANC2, TAOK2, TAPBP, TAS2R31, TASOR2, TASP1, TBC1D24, TBK1, TBL1XR1, TCERG1, TCF12, TCP1, TECR, TENT4A, TENT4B, TENT5C, TEX10, TFRC, TGFA, TGFBR3, TGIF2, TGOLN2, THAP11, TIGD1, TIMP2, TIPARP, TJP1, TLR4, TM9SF2, TM9SF3, TMBIM6, TMED10, TMED8, TMEM11, TMEM130, TMEM131, TMEM154, TMEM167A, TMEM205, TMEM214, TMEM242, TMEM267, TMEM64, TMEM97, TMPO, TMPPE, TMX3, TNFRSF10B, TNFRSF12A, TNFRSF21, TNK2, TNKS2, TNPO2, TNRC6A, TNRC6C, TOB1, TOB2, TOMM70, TP53BP1, TP53I11, TPX2, TRA2B, TRAF1, TRAFD1, TRIM64, TRIM8, TRMT1, TRPM4, TSC22D3, TSEN15, TSEN2, TSG101, TSLIG2, TSR1, TTBK2, TTC17, TTC28, TUBA1C, TUBB, TUFM, TUSC2, TVP23B, TWSG1, TXLNA, TXNIP, TXNL1, TXNL4B, UBA52, UBAP2L, UBE2Z, UBL3, UBN2, UBQLN1, UBQLN2, UBXN2B, ULK1, UPF1, URB2, URM1, USP14, USP15, USP3, USP4, USP9X, UTP23, VANGL1, VAPB, VAT1, VEGFA, VEZF1, VN1R1, VPS13C, VPS35, VPS36, VPS37B, WARS1, WDR6, WDR62, WDR74, WDR90, WNK1, WTAP, XPO1, YAP1, YKT6, YTHDF1, YWHAG, YWHAZ, ZBTB10, ZBTB14, ZBTB38, ZBTB4, ZC3H11A, ZCCHC3, ZDHHC9, ZFHX3, ZFP36L1, ZFP36L2, ZFR, ZFYVE9, ZHX2, ZMAT3, ZMYND8, ZNF100, ZNF124, ZNF207, ZNF217, ZNF239, ZNF281, ZNF292, ZNF329, ZNF430, ZNF436, ZNF473, ZNF484, ZNF512B, ZNF608, ZNF736, ZNF776, ZNHIT3, ZP3, ZSCAN29, ZSWIM1, ZWINT, ZYX, ZZEF1
Column: oncotarget-08-96154-s004.xls-Targets-LG-IEN_vs_NM-Unnamed_4
Caption: were related to ‘microRNAs in cancer’, ‘proteoglycans in cancer’, ‘hepatitis B’ and ‘cell cycle’ (**Supplementary Table 4**)

Genes (1415): ABCF2, ABHD12, ABHD16A, ABHD17C, ABLIM1, ACACA, ACADSB, ACBD3, ACTB, ACTC1, ACTG1, ACTN4, ACTR2, ACVR2B, ADAM10, ADCY1, ADD3, ADISSP, ADNP, AEN, AFF4, AFTPH, AGFG1, AGO1, AGO3, AHCYL1, AK2, AKAP11, AKT3, ALDH1B1, ALKBH5, ALYREF, AMELX, AMER1, AMIGO2, ANGEL1, ANKHD1, ANKHD1-EIF4EBP3, ANKRD13C, ANKRD17, ANKRD39, ANKRD52, ANP32A, ANP32B, ANP32E, ANXA11, ANXA5, ANXA7, AP1AR, AP1G1, AP3M1, APP, APPL1, APRT, APTX, AQP4, ARF1, ARF3, ARF6, ARFIP1, ARHGAP17, ARHGAP26, ARHGEF2, ARHGEF39, ARID1A, ARID5B, ARL4C, ARL5B, ARL9, ARMCX3, ARNT, ARPC5, ARPP19, ARRDC3, ASB6, ASCC2, ASPH, ASXL2, ASXL3, ATE1, ATF7IP, ATL3, ATM, ATOX1, ATP1A1, ATP1B1, ATP2B1, ATP5F1B, ATP5MC3, ATP6V0E1, ATP6V1B2, ATP6V1G1, ATP7A, ATP9A, ATPAF2, ATXN1, ATXN7L1, AUP1, AUTS2, AXIN1, AZIN1, B4GALT5, BABAM2, BAMBI, BAZ2A, BBX, BCAS3, BCL11B, BCL2L11, BCL9L, BCOR, BDP1, BECN1, BET1L, BHLHE40, BLCAP, BLM, BLMH, BLOC1S1, BLTP2, BLTP3A, BMI1, BPNT2, BPTF, BRD10, BRD3, BRD4, BROX, BTBD3, BTBD7, BTF3L4, BTG2, BTRC, BYSL, C12orf57, C19orf25, C1orf52, C5orf15, C5orf24, C6orf62, CABIN1, CABLES2, CACNA1H, CALM1, CALM2, CALM3, CALR, CALU, CAMTA1, CANT1, CANX, CAP1, CAP2, CAPN15, CAPNS1, CAPZA1, CAPZB, CASP2, CASP7, CBFA2T3, CBFB, CBX1, CBX3, CBX5, CCDC186, CCDC47, CCDC82, CCNA2, CCND2, CCNI, CCNJ, CCNT1, CCPG1, CCT3, CCT7, CD164, CD44, CD63, CDC37L1, CDC42SE1, CDCA3, CDH1, CDIPT, CDK13, CDK16, CDK2, CDK2AP2, CDK4, CDK6, CDKN2A, CDS2, CDV3, CDYL2, CEBPZ, CELF1, CELF2, CELSR2, CENPU, CEP192, CEP43, CEP44, CEP97, CERS2, CFDP1, CFL1, CGN, CHD1L, CHD9, CHFR, CHIC1, CHMP3, CIC, CKAP2, CKB, CLCN5, CLDN12, CLIC4, CLIP1, CLN6, CLOCK, CLPTM1L, CLUH, CMAS, CMIP, CMPK1, CMTM4, CNBP, CNIH1, CNOT1, CNOT4, CNOT6, COA7, COG5, COL4A5, COLGALT1, COMMD4, COPG2, COPS2, COTL1, COX6B1, COX6C, CPAP, CPD, CPEB3, CPSF6, CRBN, CREB3L2, CREBL2, CRKL, CSDE1, CSE1L, CSNK1E, CSNK1G1, CTDSPL2, CTNNAL1, CTNNB1, CTNNBL1, CTNS, CTPS1, CUTA, CUTC, CUX1, CXCL12, CYB561D1, CYB5D2, CYBA, CYLD, CYP1B1, CYRIB, CYSTM1, CYTH3, DAP, DAZAP1, DBNL, DBR1, DCAF11, DCAF12, DCAF7, DCAF8, DCLRE1B, DCP1A, DCP2, DCT, DDX1, DDX17, DDX39B, DDX54, DENND4B, DENND4C, DESI2, DFFA, DHRSX, DHX36, DIAPH1, DIP2C, DIPK1A, DKK1, DNAJA2, DNAJB14, DNAJB5, DNAJB9, DNAJC14, DNAJC9, DNMT3B, DOK3, DOP1A, DPM2, DPYSL2, DR1, DSTYK, DTNA, DTX3, DUSP4, DUSP7, DUSP8, DVL3, DYNC1H1, DYNLL2, DYRK1A, DYRK1B, DYRK2, E2F1, E2F3, EAF1, EARS2, ECH1, ECPAS, ECT2, EDC3, EEF1A1, EEF1D, EEF2, EEIG1, EFHD2, EFTUD2, EI24, EIF2B3, EIF3C, EIF3F, EIF3J, EIF3L, EIF4EBP2, EIF4G1, EIF4H, ELK4, ELMOD2, ELOVL5, EML4, EMP2, EMP3, EMSY, ENPEP, ENSA, ENTPD7, ENY2, EP400, EPB41, EPG5, EPHA4, EPHA7, EPM2AIP1, ERC1, ESCO1, ESR1, ESRRG, ETNK1, EWSR1, EXD3, EXT1, EZH2, FAF2, FAM20B, FAM234A, FAM241A, FAM91A1, FANCF, FBXO11, FBXO28, FBXO31, FBXO45, FBXO5, FBXO7, FEM1B, FERMT2, FGL1, FHIP2A, FHL3, FKBP1A, FLAD1, FLOT1, FMC1-LUC7L2, FMO1, FNDC3B, FNIP1, FOXC1, FOXP1, FOXP4, FRAT2, FTL, FTO, FUS, G3BP1, GABPB1, GALNT7, GAN, GAPDH, GARRE1, GART, GATA3, GATAD1, GCN1, GDI2, GFRA1, GGA1, GGA3, GHITM, GHSR, GIT2, GLI2, GLS, GLUL, GLYR1, GNA13, GNAI1, GNAI2, GNAS, GNL1, GNPDA1, GOLGA3, GOLM1, GOLPH3, GORASP2, GPAT4, GPCPD1, GPI, GPRIN3, GPT2, GREB1, GREB1L, GRK6, GRPEL2, GRWD1, GSPT1, GTF2A1, GTF2F1, GTF3C4, GXYLT1, H1-1, H1-4, H2AC17, H2AC18, H2AC19, H2AC6, H2AC7, H2AX, H2BC11, H2BC12, H2BC13, H2BC17, H2BC21, H2BC9, H3C1, H3C11, H3C12, H3C13, H3C14, H3C15, H3C2, H3C3, H3C4, H3C6, H4C1, H4C11, H4C12, H4C13, H4C14, H4C15, H4C16, H4C2, H4C3, H4C4, H4C5, H4C8, H4C9, HAUS2, HAUS6, HDAC2, HDGF, HEATR1, HELB, HELZ, HERC1, HERPUD1, HES6, HIC2, HIF1AN, HIPK1, HIPK3, HLA-DPA1, HMGA2, HMGB2, HMGXB4, HNF1A, HNRNPA0, HNRNPA2B1, HNRNPAB, HNRNPF, HNRNPH3, HNRNPM, HNRNPR, HNRNPU, HNRNPUL1, HOXA10, HOXA7, HOXA9, HOXB8, HOXC6, HSD17B10, HSP90AB1, HSPA12B, HSPA4, HSPA5, HSPA8, HSPA9, HSPB6, HSPB9, HSPH1, HTATIP2, HTR2C, HUWE1, HYCC2, IDH3G, IDS, IFFO2, IGF1R, IGF2BP1, IGF2BP3, IGSF3, IKBIP, IL6ST, ILF3, IMP4, INO80D, INSR, INTS11, INTS14, INTS3, IPO8, IQGAP2, IREB2, IRF2, IRF2BP2, IRF2BPL, IRS4, ISOC1, ISYNA1, ITGAV, ITGB5, ITM2B, ITPRIPL2, IVNS1ABP, JADE1, JARID2, JMY, JUN, KANSL1, KANSL3, KAT2B, KCNG3, KDELR1, KDM2B, KDM3B, KDM5C, KDM6A, KDM7A, KHDC4, KHSRP, KIAA1191, KIAA1958, KIDINS220, KIF14, KIF18B, KIF21A, KIF3B, KLB, KLF13, KLF3, KLHL15, KLHL20, KLHL28, KLHL36, KMT2A, KMT2C, KMT2D, KPNA1, KPNB1, KRIT1, KRT80, KRTAP2-3, LAMA5, LAPTM4A, LARP4, LATS1, LATS2, LBR, LCOR, LDLR, LDOC1, LEMD2, LITAF, LMAN1, LMBR1, LMBR1L, LMNB1, LMNB2, LONP2, LPGAT1, LPP, LRATD2, LRCH3, LRIF1, LRP6, LRPPRC, LRRC58, LSM1, LSM11, LSM12, LTAP1, LUZP1, LYN, LYSMD3, MAGEB1, MAN1A2, MAN2A1, MANF, MAP1A, MAP3K2, MAPK1, MAPK1IP1L, MAPK4, MAPK8IP3, MAPRE2, MARCHF4, MARCKS, MARK2, MAX, MCFD2, MCL1, MCM4, MCM6, MCRS1, MDH2, MECP2, MED12, MED15, MED23, MED24, MED26, MED6, MEF2D, MEOX2, MET, METAP2, METTL17, MEX3A, MEX3C, MEX3D, MFAP3, MGST3, MID1IP1, MIER3, MINDY4, MLEC, MLF1, MLLT3, MLX, MMS22L, MOCS1, MPI, MREG, MRPL9, MRPS10, MRPS18B, MRPS5, MSI2, MT-ATP6, MT-CO1, MT-CO2, MT-CO3, MT-ND1, MT-ND4, MT-ND5, MTCL2, MTDH, MTMR9, MTO1, MTPN, MTSS2, MYC, MYO1B, MYO1D, MYO1E, MYO5C, MYO6, NAA15, NAA25, NAA50, NADK, NANOG, NBEAL2, NBPF12, NCAPD3, NCK1, NCOA2, NCOA3, NCOR1, NCOR2, NCS1, NDC80, NDE1, NDRG3, NDUFA13, NDUFA3, NDUFAF4, NDUFB8, NECTIN2, NELFB, NEMP1, NEO1, NET1, NFATC2IP, NFE2L2, NFIB, NFS1, NGRN, NHLRC2, NIN, NINL, NIPA2, NISCH, NIT2, NKIRAS2, NOC4L, NOL4L, NOL6, NOLC1, NOS1AP, NPEPPS, NPLOC4, NPM1, NPR1, NPTN, NQO2, NR1D2, NR3C1, NRAS, NRBP1, NRF1, NSFL1C, NSMF, NT5C, NT5C3A, NUCKS1, NUDT21, NUFIP2, NUP107, NUP153, NUP160, NUP188, NUP42, NUP54, NUP62, NUSAP1, NXT1, NXT2, OAZ1, OAZ2, OCRL, ODC1, OGDH, OPA1, ORAI2, ORC1, OS9, OSBPL3, OSTC, OTUD1, OXSR1, P4HA1, PABPC1, PACS1, PAF1, PAG1, PAICS, PAK1, PANK3, PAPOLA, PARD6B, PARP1, PARP14, PAX9, PBRM1, PBX1, PBX3, PCBP1, PCBP2, PCDHGA4, PCSK1, PDCD6, PDHX, PDIA6, PDLIM1, PDLIM5, PDS5A, PDSS1, PEAK1, PEG10, PER2, PEX13, PEX5L, PFAS, PFDN6, PFKM, PFN1, PGRMC1, PHAF1, PHC3, PHF12, PHF13, PHF3, PHLDB2, PIGC, PIGP, PIGS, PIK3R3, PIKFYVE, PIP4K2B, PITPNB, PITX1, PJA2, PKM, PLCD3, PLD3, PLEKHA3, PLS1, PLS3, PM20D2, PNN, POGLUT3, POGZ, POLE3, POLR1B, POLR2A, POLR2F, POLR3E, POM121, POM121C, POP1, POPDC1, POU2F1, PPAT, PPIA, PPIF, PPIL1, PPIL4, PPM1A, PPP1R14A, PPP1R14C, PPP1R15B, PPP1R7, PPP1R9A, PPP2CA, PPP2CB, PPP4C, PPP4R3A, PPP6C, PPT1, PPTC7, PRAME, PRDX3, PRDX6, PRELID3B, PRKACB, PRKAR1A, PRKAR2A, PRKX, PRMT5, PROSER1, PRPF8, PRR12, PRR14, PRR14L, PRRC2C, PRSS16, PSMC2, PSMD10, PSMD11, PSMD6, PSMF1, PSRC1, PTBP3, PTEN, PTGES3, PTGFR, PTGFRN, PTGR3, PTP4A1, PTP4A2, PTPN11, PTPN12, PTPN3, PTPN9, PTPRN, PTTG1, PUM2, PURB, PXDN, PYGO2, QSER1, R3HDM1, RAB10, RAB11A, RAB11FIP2, RAB14, RAB21, RAB2A, RAB3IP, RAB5A, RAB5IF, RABEP1, RAC1, RACGAP1, RACK1, RAD18, RAD23A, RAD23B, RALGPS2, RALY, RAMAC, RAN, RANBP6, RAP1A, RAP2B, RAP2C, RAPGEFL1, RAPH1, RASA2, RASSF3, RAVER1, RBBP6, RBFOX2, RBM12, RBM12B, RBM38, RBM43, RBM47, RBM8A, RBMS2, RBMXL1, RBPJ, RC3H1, RC3H2, RCAN3, RCE1, RCN2, RELA, REPIN1, RERE, RFC3, RFX7, RGS10, RGS5, RIF1, RIMOC1, RIT1, RITA1, RLIM, RNF10, RNF103, RNF125, RNF130, RNF138, RNF139, RNF149, RNF150, RNF157, RNF185, RNF2, RNF216, RNF217, RNF34, RNF41, RNF6, RO60, RORA, RPA2, RPAP1, RPL10, RPL13A, RPL15, RPL27, RPL30, RPL36, RPL7A, RPL8, RPL9, RPLP1, RPRD2, RPS12, RPS16, RPS17, RPS2, RPS27, RPS4X, RPS6KA3, RREB1, RRN3, RRP1B, RSBN1L, RSF1, RSKR, RSL1D1, RTKN, RTL8A, RTN4, RUNX1, RUNX2, RYBP, SACK1G, SALL1, SAMD4B, SAMD8, SART3, SATB2, SBF1, SBNO1, SCAF1, SCAMP3, SCAND3, SCLT1, SCRN1, SDHC, SEC14L1, SEC16A, SEC23IP, SEC24A, SEC24D, SEH1L, SELENOF, SENP1, SENP2, SENP3, SEPTIN1, SEPTIN10, SERINC3, SERTAD4, SETBP1, SETD1A, SETD3, SETD5, SF1, SF3B3, SF3B6, SFPQ, SFT2D2, SFXN1, SH3BP5L, SH3GL1, SHTN1, SIK1, SIN3A, SINHCAF, SIPA1L2, SIX4, SKI, SLBP, SLC16A1, SLC19A1, SLC24A1, SLC25A24, SLC25A3, SLC26A2, SLC26A6, SLC2A1, SLC2A10, SLC2A3, SLC39A6, SLC44A2, SLC48A1, SLC49A4, SLC52A2, SLC6A8, SLC7A2, SLC7A5, SMAD2, SMAD3, SMAD5, SMAD7, SMARCAD1, SMARCC2, SMARCD1, SMARCE1, SMC1A, SMCHD1, SMG1, SMIM13, SMNDC1, SMUG1, SNRNP48, SNRPB, SNRPD2, SNRPG, SOCS4, SON, SORBS1, SOWAHC, SOX4, SP1, SPATA2, SPEN, SPIN1, SPINT2, SPRY3, SPRYD4, SPTSSA, SQSTM1, SRCAP, SRF, SRGAP1, SRM, SRP68, SRPK2, SRPRA, SRRM2, SRSF1, SRSF11, SRSF2, SRSF3, SRSF7, SSH1, SSX2IP, STAT1, STAT5B, STAU1, STK38, STK4, STOML2, STX16, STX3, SUGP2, SUMF2, SUMO3, SUPV3L1, SUSD6, SVIL, SYF2, SYNCRIP, SYNE2, SYNGR2, SYNJ2BP, SYNM, SYNRG, SYPL1, SYTL4, TAC1, TAF15, TAF2, TAOK1, TASOR, TASOR2, TBC1D14, TBC1D20, TCEAL9, TCERG1, TCF3, TCF4, TCP1, TDP1, TEAD1, TENT4B, TENT5A, TESPA1, TET3, TEX261, TFAP2A, TFRC, TGFBR2, TGOLN2, THBS1, THUMPD3, TJAP1, TJP1, TM4SF4, TM7SF3, TM9SF3, TMBIM6, TMCO6, TMED10, TMED7, TMED8, TMEM101, TMEM106B, TMEM123, TMEM245, TMEM35B, TMEM51, TMEM59, TMEM64, TMEM97, TMEM98, TMPO, TMPPE, TMT1A, TMTC1, TMX3, TNFAIP3, TNFSF14, TNKS2, TNPO2, TNRC18, TNRC6A, TNRC6B, TNRC6C, TOB1, TOB2, TOE1, TONSL, TOP2A, TOP3A, TOX4, TPD52, TPI1, TRAF4, TRAK1, TRAM1, TRAPPC14, TRIAP1, TRIB1, TRIB2, TRIM14, TRIM24, TRIM27, TRIM37, TRIM59, TRIM65, TRIO, TRIP11, TRMT10C, TRPA1, TSC1, TSC22D2, TSC22D3, TSC22D4, TSHZ1, TSNAX, TSPAN3, TSPAN31, TSPAN9, TSPYL1, TSPYL2, TSR1, TSTD2, TUB, TUBA1B, TUBB, TUBB4B, TUBGCP2, TXNIP, TXNL1, UBA52, UBA6, UBAP1, UBAP2, UBAP2L, UBE2E1, UBE2G1, UBE2H, UBE2W, UBE2Z, UBE3C, UBLCP1, UBN2, UBQLN4, UBR4, UBXN2B, UBXN7, UGCG, UHMK1, ULK1, UNC13D, UNC5A, UNK, UPK3B, UQCC2, USF2, USP11, USP12, USP16, USP22, USP25, USP33, USP34, USP38, USP42, USPL1, UTP14C, VANGL2, VAV2, VCF1, VCL, VDAC1, VDAC2, VGLL3, VHL, VIM, VKORC1, VMA21, VOPP1, VPS35, VPS45, VPS72, VRK3, WARS1, WBP1L, WDFY2, WDR13, WDR26, WDR6, WDR77, WDTC1, WEE1, WIPF2, WLS, WNK1, WNT2, WWP1, WWTR1, XBP1, XIAP, XPNPEP3, XPO4, XPO6, XPO7, XRCC5, YOD1, YPEL2, YRDC, YTHDF1, YTHDF3, YWHAE, YWHAG, YWHAQ, ZBED6, ZBTB10, ZBTB4, ZBTB43, ZC3H11A, ZC3H12C, ZC3H4, ZCCHC3, ZEB2, ZER1, ZFAND5, ZFHX3, ZFP36L1, ZFP37, ZFP64, ZFP91, ZHX1, ZIC2, ZMYM2, ZMYM4, ZMYND11, ZMYND8, ZNF100, ZNF107, ZNF117, ZNF12, ZNF155, ZNF189, ZNF254, ZNF264, ZNF267, ZNF275, ZNF280C, ZNF281, ZNF282, ZNF304, ZNF318, ZNF367, ZNF41, ZNF429, ZNF436, ZNF451, ZNF460, ZNF462, ZNF493, ZNF496, ZNF507, ZNF548, ZNF566, ZNF600, ZNF607, ZNF646, ZNF652, ZNF664, ZNF668, ZNF675, ZNF678, ZNF680, ZNF710, ZNF714, ZNF91, ZNRD2, ZSWIM8
Column: oncotarget-08-96154-s004.xls-Targets-LG-IEN_vs_NM-Unnamed_5
Caption: were related to ‘microRNAs in cancer’, ‘proteoglycans in cancer’, ‘hepatitis B’ and ‘cell cycle’ (**Supplementary Table 4**)

Paper: PMC5707088 (part 17 of 17)
